Paper: PMC13655240
Gene lists read by software from the paper's tables and supplementary files (Rummagene). Names were converted to human gene symbols, whatever the organism studied; row order is not kept.

Column: Table1.xlsx-Table_S7_top5_markers_per_cell-Marker_gene
Genes (56): SERPINI2 DOCK8 SERPINB13 PTPRC DCN FGF13 MOG LILRB2 CD79A GZMH SRARP COL1A2 SELL RP1 FGFBP2 ST18 CLDN5 ADAM28 SERPINA1 MEF2C KRT4 CD300E SPRR3 PRF1 SLC6A14 ZNF385D CCR7 APBB1IP COXFA4L2 TGM2 GAD2 WDR49 KLRD1 GRIP1 CBLN2 SLCO1A2 FERMT1 LRP2 LHFPL3 CAPN14 NKG7 CFAP46 EBF1 FLT1 FPR3 RCAN3 GAD1 ICAM2 COL9A1 LTB TCF7 SLC14A1 ENTREP1 MEGF11 RANBP3L CLEC7A
